Paper: PMC5680323
Gene lists read by software from the paper's tables and supplementary files (Rummagene). Names were converted to human gene symbols, whatever the organism studied; row order is not kept.

Column: 41598_2017_Article_15036.nxml--Unnamed_0
Caption: **2**  Levels of soluble factors in media conditioned by hOB or hMSC cultured for 14 days on 2D substratesPICPRANKLOPGM-CSFIL-6VEGFVEGFR-1
Genes (5): TNFRSF11B, TNFSF11, IL6, FLT1, VEGFA
